Source: Rummagene, which extracts columns of genes from supplementary tables. Genes are given as human symbols even where the study used another organism, and not in the table's order.

Genes (13): CD34, CD36, CDH5, DPP4, F3, KDR, MCAM, NGFR, NT5E, PDPN, PECAM1, PTPRC, THY1
Column: elife-76622.nxml--Antibody
Caption: After 7 days, the in vitro phenotype of cells was determined using Panel Three (**Table 5**)  Composition of Panel Three.This panel was designed to assess the phenotype of placental populations after culture in vitro using a three laser Cytek AuroraCD34CD36VEGFR2CD271CD142CD26PDPNCD90CD144CD31CD45CD146HLADRCD73

Paper: PMC9371602
